Paper: PMC2412856
Source: Rummagene, which extracts columns of genes from supplementary tables. Genes are given as human symbols even where the study used another organism, and not in the table's order.

Column: 1471-2350-9-45.nxml--Unnamed_0; 1471-2350-9-45.nxml--Gene_name
Caption: the genetic variants amongst all NG and T2D individuals regardless of obesity status (Table **3**)  Type 2 diabetes case-control study by obesity statusADIPOQENPP1PPARGRETNGCKHNF1AHNF4AKCNJ11SLC30A8TCF7L2
Genes (10): ADIPOQ, ENPP1, GCK, HNF1A, HNF4A, KCNJ11, PPARG, RETN, SLC30A8, TCF7L2
